Paper: PMC6274746
Source: Rummagene, which extracts columns of genes from supplementary tables. Genes are given as human symbols even where the study used another organism, and not in the table's order.

Column: ijms-19-03588.nxml--Molecular_Target
Genes (6): HSPA8, ICAM1, BTK, ACE, CSF1R, CD4
